Paper: PMC4834705
Gene lists read by software from the paper's tables and supplementary files (Rummagene). Names were converted to human gene symbols, whatever the organism studied; row order is not kept.

Column: v1.xml-Table_4-Gene
Genes (7): BPIFA1 CXCL1 CXCR1 CYP1B1 MARCO MMP9 THBS1

Column: v1.xml-Table_6-Gene
Genes (10): AHSP CKMT2 GYPA MYH2 MYL1 MYL2 SLC4A1 TMOD4 TNNT1 TPM3
